Paper: PMC12584347
Gene lists read by software from the paper's tables and supplementary files (Rummagene). Names were converted to human gene symbols, whatever the organism studied; row order is not kept.

Column: 12931_2025_Article_3371.nxml-Table_1-Gene_Name
Genes (16): COL1A1, COL3A1, COL5A1, FN1, IL5RA, IL6, LUM, MMP2, MMP3, MMP7, MMP9, NR4A1, TIMP1, TIMP2, TNC, TNF

Column: 12931_2025_3371_MOESM2_ESM.xlsx-Supp_Table_2-Unnamed_1
Genes (428): AADAC, ABCA6, ACAP1, ACLY, ACTC1, ADAMTS8, ADGRA3, ADGRG1, ADGRG6, ADH1B, ADRB2, AFAP1, AFG2A, AKR1C1, AKR1C2, AKR1C3, ANO5, ANXA1, APOC1, APOL3, AQP1, ARFRP1, ARGLU1, ARHGAP11A, ARHGEF2, ARHGEF35, ARID4A, ARSB, ASB2, ASNS, ASPHD1, ATG3, ATP11A, ATP6V1C1, ATP9A, B4GALNT4, BAALC, BAIAP2, BDKRB2, BHLHE40, BID, BTBD3, BUB1, C16orf89, C4B, C4orf46, CACNA2D1, CACNB1, CACNB4, CAPNS2, CAPS, CARD16, CBLB, CBR1, CCDC14, CCDC69, CCDC74A, CCL11, CCL13, CCNB1, CCNC, CCP110, CD7, CD72, CDCA3, CDCA8, CDH18, CDIP1, CDK1, CEBPG, CELF1, CELSR1, CENPE, CENPU, CEP152, CEP19, CFD, CGA, CHIC1, CHMP1B, CHPT1, CHRNA5, CHST7, CHSY1, CIBAR1, CIRBP, CKAP2L, CKMT2, CKS2, CLDN24, COL10A1, COL12A1, COL7A1, COLEC12, CPED1, CREBRF, CRLF1, CRYAB, CSF1, CSRP2, CST1, CTH, CTNNAL1, CTSH, CYB5R2, CYGB, DACT1, DBF4B, DDX60L, DEPDC1, DES, DGAT2, DHRS3, DISP1, DMKN, DNAJC25, DOCK6, DPY19L4, DRAM1, DUSP4, E2F1, ECT2, EFR3B, EIF2AK2, EIF3C, EIF3J, EPB41L3, EPHX2, ERI1, ESCO2, EXO1, FABP3, FAM111A, FAM131A, FAM43A, FAM86B1, FANCI, FANCM, FAT3, FBLN1, FBN2, FBXO30, FERMT1, FGF1, FHIT, FHL3, FHOD3, FLNB, FLVCR2, FMN2, FOSL1, FOXO1, FRMPD4, FRZB, FUCA1, FZD8, FZD9, GADD45B, GALNT15, GALNT16, GANC, GBP3, GCLM, GDAP1, GLB1L, GLDC, GLDN, GLI2, GOLGA8B, GRB10, GRK5, GTSF1, H2AC14, H2AC4, H2BC14, H3C4, H3C8, HAPLN1, HFE, HGF, HHEX, HLA-A, HLA-DRA, HOXC8, HSD17B14, HSF4, HSPA2, HSPB3, HSPB7, HYAL1, IDUA, IFIH1, IFNA13, IKBIP, IKZF2, IL10RB, IL15RA, INPP5J, INSYN2B, IRF1, ITGB8, ITIH5, JAK3, JARID2, JRKL, KCNG1, KDM7A, KIF11, KIF20B, KIF23, KIF26B, KLF7, KLHL41, KRT18, KRT19, LAMC2, LAPTM5, LBH, LDHAL6B, LENG8, LENG9, LHFPL6, LIN9, LIPC, LRATD1, LRMDA, LSP1, LSS, LTBP4, LUZP2, MAFG, MAMDC2, MAP3K5, MATN2, MCM8, MCTP2, MDM2, MEIS3, MLF1, MMP12, MMP25, MRPL14, MRPS6, MTHFD1L, MTSS1, MUSK, NANOS1, NBPF14, NCAPH, NCR3LG1, NDRG1, NEFL, NEK2, NEK8, NFE2L2, NPC1, NPNT, NPPA, NR4A1, NR4A3, NRTN, NSL1, NT5DC3, NTN4, NUAK1, NUDT14, OSBP2, OSGIN1, OSR1, PAPLN, PAPOLA, PAPPA, PBK, PCDH10, PCK2, PCNA, PCSK9, PDE3A, PDGFA, PF4V1, PGF, PIAS2, PICK1, PILRB, PITPNM3, PLA2G3, PLPPR4, PLXNA2, PNPLA3, PODXL, POPDC1, POSTN, PPARD, PPARG, PPARGC1A, PPP1R14C, PRMT7, PSG1, PSG3, PSG5, PSMG1, PTGER1, PTGES, PTGFR, PTGFRN, PTGR1, PTPRO, PTPRU, PTX3, RAB15, RAB33A, RAB39B, RAD51AP1, RALGAPA1, RAMP1, RANBP3L, RANGAP1, RASA4, RBM47, REC8, RHOB, RMI1, RND3, RNF141, RNF152, RPSA2, RTN2, RTP4, RUNX3, RXFP1, S100A1, SALL1, SAMD11, SAMTOR, SAP30L, SAPCD1, SAXO2, SCAMP5, SDCBP2, SELPLG, SEMA7A, SGO2, SH3BP4, SHC3, SHROOM3, SIX1, SKA1, SLC1A1, SLC1A4, SLC26A6, SLC27A3, SLC29A2, SLC2A4, SLC36A4, SLC39A8, SLC41A2, SLC4A11, SLC5A3, SLC75A1, SLC7A11, SLC7A5, SLC7A8, SMCO4, SMIM43, SMTN, SOCS2, SOWAHC, SPA17, SPAG5, SPESP1, SPINT2, ST3GAL6, ST8SIA1, STARD13, STC2, STK38L, STX11, SYNE3, SYT7, TAGLN3, TALDO1, TANK, TCF4, TCN2, TEK, TGFB3, TIGD2, TMEFF2, TMEM129, TMEM132B, TMEM140, TMEM156, TMEM171, TMEM176B, TMEM237, TMEM62, TMOD3, TMT1B, TNFRSF11B, TNFSF10, TNFSF13B, TNFSF18, TOP2A, TRIM25, TRIT1, TRPA1, TSC22D3, TTC29, TTYH3, TUFT1, TYW1B, UBXN2A, UGCG, ULK4, VAT1L, VCAM1, VPS50, YARS1, YEATS2, ZFAND5, ZFHX4, ZMAT4, ZNF334, ZNF503, ZNG1A, ZSCAN12, ZSWIM5, ZWILCH
